Paper: PMC12008693
Gene lists read by software from the paper's tables and supplementary files (Rummagene). Names were converted to human gene symbols, whatever the organism studied; row order is not kept.

Column: BLOODA_ADV-2024-014206-mmc1.pdf-12-Unnamed_2
Genes (9): ATM CCND2 CDKN1B FBXW7 KMT2D KRAS MAP2K1 NOTCH1 TP53

Column: BLOODA_ADV-2024-014206-mmc1.pdf-13-CCND2
Genes (8): ATM CCND2 CDKN1B KMT2D KRAS PTPN11 SETD2 TP53

Column: BLOODA_ADV-2024-014206-mmc1.pdf-14-ATM
Genes (11): ATM BIRC3 CCND2 CDKN1B KMT2D NRAS PTPN11 SETD2 TP53 TRAF3 XPO1
